Paper: PMC10545397
Gene lists read by software from the paper's tables and supplementary files (Rummagene). Names were converted to human gene symbols, whatever the organism studied; row order is not kept.

Column: medi-100-e24674.nxml--Symbols
Caption: sorted according to the expression levels and the adjusted P value, and the top **2**  Differential gene screening resultsCHSY3MDFIMFAP2SLC39A10SEMA5BCHST1BGNINHBATIMP1GABRDHOXC9KIAA1199CCL26NOTCH3FOXS1CLDN1F2RANGPT2RARRES1BMP1SULF1MFI2LZTS1SERPINH1PRRX1CCKBRGKN1KCNE2APOBEC2PTGDR2GRIA4UBE2QL1ALDH6A1GCNT4GKN2SH3GL2ADRB3DNERCCDC160LIPFABCC8ATP4APAIP2BSLC1A2DRD5SLC7A8PGA3CA14MICALL1FAM99A
Genes (49): GABRD, LZTS1, CLDN1, APOBEC2, F2R, MICALL1, CHSY3, ATP4A, SEMA5B, CCL26, GRIA4, SULF1, PTGDR2, CHST1, NOTCH3, GCNT4, DNER, PRRX1, UBE2QL1, MFAP2, KCNE2, BGN, SLC1A2, MDFI, FOXS1, GKN2, ADRB3, BMP1, MELTF, ANGPT2, ABCC8, SLC39A10, PAIP2B, ALDH6A1, SLC7A8, SERPINH1, PGA3, SH3GL2, TIMP1, DRD5, CCDC160, HOXC9, RARRES1, INHBA, GKN1, CCKBR, CA14, CEMIP, LIPF
